Source: Rummagene, which extracts columns of genes from supplementary tables. Genes are given as human symbols even where the study used another organism, and not in the table's order.

Genes (13): CAMK1D CA6 TMEFF2 SUCLG2 MRPL39 ANO3 NRG3 STING1 ATF7IP2 AVEN SLC39A10 ZNF718 ERAP1
Column: NIHMS475505-supplement-1.pdf-43-Unnamed_3
Caption: these elements. Standard mapping often discard or mis-align high quality reads derived from TEs (**Supplementary Note**)

Paper: PMC3695047
